Paper: PMC12663030
Gene lists read by software from the paper's tables and supplementary files (Rummagene). Names were converted to human gene symbols, whatever the organism studied; row order is not kept.

Column: main.nxml-Table_1-Gene
Genes (5): ACAN, COL2A1, NANOG, SOX9, UBC
